Paper: PMC8614058
Gene lists read by software from the paper's tables and supplementary files (Rummagene). Names were converted to human gene symbols, whatever the organism studied; row order is not kept.

Column: 12989_2021_433_MOESM1_ESM.docx-0-Symbol
Caption: MNPs@SiO2(RITC) and SiO2 NPs were found to be 50 nm in diameter (Additional file **1**)  Additional file 1: Supplementary Materials
Genes (118): ABCD2, ACE, ADORA2A, AGER, AHR, AIF1, ALOX15, APLN, AQP9, BCL2A1, BDKRB1, CAMK1D, CCL2, CCR1, CCR5, CD33, CD4, CD72, CEBPD, CFH, CIITA, CLCF1, CLEC12A, CLEC4A, CLEC7A, CSF3, CSF3R, CXADR, CXCL3, CXCR1, CYBB, DAPK2, ELANE, ENG, EPHA2, EPHB2, FAS, FGR, FOXP3, FPR1, FPR2, GATA3, GJA1, GJC2, GNRH1, GPR183, GPR68, HDAC9, HLA-A, HNF4A, HP, HSPB1, IL10, IL10RA, IL17RB, IL1R1, IL1RN, IL23A, IL34, IRF6, ITGAL, ITGB3, KCNA3, KCNE3, LCN2, LIF, LILRB3, LTA, LTB4R, LTBP1, MAPT, MARCO, MAS1, MDK, MFSD2A, MMP14, MMP28, MOK, MSRA, MYC, NFKBIZ, NODAL, NOS1, NOTCH1, NOX1, NT5E, NUPR1, OLR1, PDE4D, PDK2, PECAM1, PPARG, PRDM1, PRKCB, PRKCQ, PRTN3, PTGER2, PTGIS, PYCARD, PZP, SELL, SELP, SIGLEC9, SLAMF1, SLC1A2, SOCS1, SRCIN1, STEAP2, TBXAS1, TEK, TLR3, TLR8, TNFRSF14, TNFSF14, TUBA4A, TUBB1, TXNIP, UNC13D

Column: 12989_2021_433_MOESM1_ESM.docx-3-Symbol
Caption: MNPs@SiO2(RITC) and SiO2 NPs were found to be 50 nm in diameter (Additional file **1**)  Additional file 1: Supplementary Materials
Genes (45): ALB, APOA1, C5AR1, CD14, CD36, CD80, CEBPB, CMKLR1, CTSB, F7, FAS, FCER1G, FCGR1A, FTH1, GNA13, GPR183, GPX1, GSTM1, GSTM5, HDAC5, HSPA5, ICAM1, IL1RN, ITGA4, ITGB7, JUN, KRT1, KRT16, LCP1, LGALS3, LGALS9B, LYZ, MFGE8, NFKB1, NOTCH1, NRP2, PBK, ROCK1, RPL13A, SRC, THBS1, TNC, TNFRSF1B, TUBA4A, VIP

Column: 12989_2021_433_MOESM1_ESM.docx-10-Symbol
Caption: MNPs@SiO2(RITC) and SiO2 NPs were found to be 50 nm in diameter (Additional file **1**)  Additional file 1: Supplementary Materials
Genes (68): ABCA1, ADORA2A, AGER, ALB, ALOX15, ANPEP, APOA1, APOB, APOC2, ATP5F1B, C1QA, CAMK1D, CCR1, CD14, CD4, CDK5, CEBPB, CFH, CKB, CLEC7A, CNN2, CSF3, CSF3R, ELANE, FAS, FCHO1, FGR, FPR2, GATA2, HSP90B1, IL10, IL15RA, ITGB3, KCNB1, LGALS3, LRP1B, LRPAP1, MFGE8, MICALL1, MYC, NODAL, PALLD, PECAM1, PLEKHG6, PPARG, PRTN3, PTGER2, PYCARD, RAPGEF4, RASA4, RGCC, RPH3A, SEPTIN5, SGK1, SIRPB1, SNX17, SRCIN1, STAB2, SYT3, SYTL1, SYTL4, TF, TGM2, THBS1, TLR3, TRIM72, UNC13D, USE1
